Paper: PMC10235559
Gene lists read by software from the paper's tables and supplementary files (Rummagene). Names were converted to human gene symbols, whatever the organism studied; row order is not kept.

Column: EPI4-8-509-s001.xlsx-SNPs_of_Databases-FAM171A2
Caption: the duplicate ones, 90 unique SNPs were identified to be associated with TLE (Table **S1**)  Table S1  Click here for additional data file
Genes (40): ACBD7 ASIC1 SRR BRAF SCN1A TNF IRS2 NTRK2 TPH2 HTR1A SLCO1A2 KCNMB2 GAL DCUN1D3 HTR2A PRNP APOBEC1 NELL1 SORCS2 IAPP ABCC9 GABBR2 IL1B DEPDC5 SMG6 SCN1B SUDS3 ABCB1 NEK11 GABRB3 TLR4 SERPINE1 GABBR1 CALHM1 KCNQ3 CALHM2 GRN CPA6 KIRREL3 BDNF

Column: EPI4-8-509-s001.xlsx-approved_SNPs_of_Databases-GENE_NAME
Caption: the duplicate ones, 90 unique SNPs were identified to be associated with TLE (Table **S1**)  Table S1  Click here for additional data file
Genes (24): CPA6 GAL NTRK2 SCN1A SRR ABCB1 HTR1A PRNP NRG1 IRS2 CALHM1 BDNF GABRB3 SCN1B PLAT SMG6 ALDH5A1 HTR2A APOBEC1 GABBR1 GABBR2 EFHC1 KCNQ3 TPH2

Column: EPI4-8-509-s001.xlsx-litrature_review-GENE_NAME
Caption: the duplicate ones, 90 unique SNPs were identified to be associated with TLE (Table **S1**)  Table S1  Click here for additional data file
Genes (32): PLAT NFE2L2 AQP4 SLC6A11 C3 CPA6 GABBR1 COMT SCN1A BDNF KCNJ3 NRG1 SLC6A1 GABRG2 LGI1 TPH2 PRNP SRR PDYN INSR APOE SCN1B IL1B KCNJ10 ALDH5A1 KCNAB1 GABBR2 GABRB3 SLC6A12 TLR4 KCNAB2 KEAP1

Column: EPI4-8-509-s001.xlsx-TLE_SNPs-GENE_NAME
Caption: the duplicate ones, 90 unique SNPs were identified to be associated with TLE (Table **S1**)  Table S1  Click here for additional data file
Genes (40): GABBR2 SCN1B NFE2L2 LGI1 APOE KEAP1 PLAT KCNQ3 KCNAB2 IRS2 SLC6A11 ALDH5A1 KCNJ10 GABBR1 GABRG2 CALHM1 NTRK2 SMG6 GAL TPH2 KCNAB1 NRG1 GABRB3 BDNF APOBEC1 SLC6A1 SCN1A COMT TLR4 KCNJ3 ABCB1 HTR1A IL1B AQP4 C3 PRNP INSR SLC6A12 PDYN CPA6
